Paper: PMC10036397
Gene lists read by software from the paper's tables and supplementary files (Rummagene). Names were converted to human gene symbols, whatever the organism studied; row order is not kept.

Column: fgene-14-1084552.nxml--MCC; fgene-14-1084552.nxml--Unnamed_8
Caption: variances of these seven hub genes between the normal and OSA groups. According to **Table 3**  Expression levels of hub genes of the study subjectsNormal groupCCND2WT1E2F2IRF1BAZ2ALAMC1DAB2
Genes (10): LAMC1, CCND2, E2F2, ATL3, NPEPPS, IRF1, WT1, DAB2, NUP43, BAZ2A

Column: fgene-14-1084552.nxml--Degree
Caption: variances of these seven hub genes between the normal and OSA groups. According to **Table 3**  Expression levels of hub genes of the study subjectsNormal groupCCND2WT1E2F2IRF1BAZ2ALAMC1DAB2
Genes (10): IRF1, EZH1, CCND2, RRAS2, BAZ2A, DAB2, LAMC1, WT1, TIAM1, E2F2

Column: fgene-14-1084552.nxml--Betweenness
Caption: variances of these seven hub genes between the normal and OSA groups. According to **Table 3**  Expression levels of hub genes of the study subjectsNormal groupCCND2WT1E2F2IRF1BAZ2ALAMC1DAB2
Genes (9): DAB2, RRAS2, TIAM1, LAMC1, E2F2, IRF1, BAZ2A, EZH1, WT1

Column: fgene-14-1084552.nxml--Unnamed_6
Caption: variances of these seven hub genes between the normal and OSA groups. According to **Table 3**  Expression levels of hub genes of the study subjectsNormal groupCCND2WT1E2F2IRF1BAZ2ALAMC1DAB2
Genes (10): IRF1, BAZ2A, CCND2, WT1, NUP43, E2F2, DAB2, LAMC1, EZH1, NPEPPS

Column: fgene-14-1084552.nxml--Name
Caption: variances of these seven hub genes between the normal and OSA groups. According to **Table 3**  Expression levels of hub genes of the study subjectsNormal groupCCND2WT1E2F2IRF1BAZ2ALAMC1DAB2
Genes (7): DAB2, LAMC1, IRF1, BAZ2A, CCND2, WT1, E2F2
